Gene lists read by software from the paper's tables and supplementary files (Rummagene). Names were converted to human gene symbols, whatever the organism studied; row order is not kept.

Genes (370): SNX29, SCARF2, PABPC1, CCT4, SRSF3, LDHA, MACC1, RPL28, NARS1, SBSN, RPL4, NEURL4, ZNF641, ADARB1, TPI1, NME1, PDAP1, HSPA1A, CYB5R1, EEF2, GPCPD1, ARG1, AHSG, HNRNPA2B1, FLG2, TUFM, TUBA1B, MYH9, TIAM1, ACTN4, DHX9, ANXA2, ENO1, RPS3, MTARC1, MARS1, RPL30, ALPP, PRB3, PTPRU, DDOST, S100A8, HSPA8, PGAM2, ATP5PO, PC, LYZ, SPATS2L, CALHM4, SPRR2F, TUBA1C, HNRNPH3, CAPRIN1, EIF2S2, MIPEP, NPM1, FARSA, IQGAP1, PCCA, PATJ, STEEP1, AIMP2, CHST5, GSTP1, DMBT1, STIP1, SCFD1, SDR16C5, DSP, RNF169, RPS3A, SERPINB3, SLC25A5, AFDN, CROCC, EIF3C, RPL7A, RPL18A, PRPF6, CREBRF, PLCH1, RPL19, EIF4A1, ZNF514, CCAR1, RPL6, RPL35, JUP, ELAVL1, TAGLN2, FH, CTSD, SERPINA12, FLG, PRSS3, EEF2K, IARS1, UBA1, SPTBN1, NCOA2, IPO9, PRDX1, RPS5, CEP290, GJB4, CRYZ, FLNA, EZR, RPS8, HNRNPU, RPSA, PARP1, CEACAM8, EPRS1, PPIB, RAN, VDAC2, TUBB4B, G3BP2, ILF2, VIM, RPL23A, HNRNPUL1, DSG1, G3BP1, CRYBG1, VPS28, ZACN, SND1, PIP, RTCB, UNC5B, ATP5F1B, SUGP1, CLIC1, SLC25A6, CKB, S100A7, CAND1, ME2, IQGAP3, ARHGDIA, AHNAK, RPL12, MAGEE1, RPL11, RPL14, RPL29, PFKP, ACTG2, RPS4X, RPL13, CLTC, SNRPN, ATP5F1C, GAPDH, UBB, RPS2, HSP90AA1, SERBP1, GEMIN8, DDX1, CPSF6, MLH1, H4C1, YWHAZ, MAP2K1, H1-10, SYT9, CSTA, H2BC15, ALB, RPL31, MYO5A, ACTBL2, SLC22A11, SHMT2, GOSR2, CFAP74, TSLIG3A, CCDC158, CA6, KIF14, RPL27A, VCL, ALDOA, RAB21, ARFGEF2, S100A9, HNRNPF, FYCO1, PARK7, HSP90B1, NUCLEOLIN, DBF4B, PHB1, DMXL2, SERPINB12, KARS1, KPRP, LMNA, MYH14, RPS9, RSRC2, PDIA6, HRNR, ABR, HSPA9, EEF1G, TKT, DCD, MCM3, IGF2BP2, HNRNPA1, HDLBP, CCT6A, HADHA, HNRNPA3, PGD, MTHFD1, KHDRBS1, ZG16B, HSPA5, TUBB, SYNC, SYNCRIP, CPAMD8, QARS1, TCP1, LARS1, WDR1, SRSF2, EFEMP1, EEF1E1, PAM16, TMEM95, TMEM33, P4HB, MAP4, PCBP1, PA2G4, KMT5B, RPL10A, H1-5, PGK1, SRSF1, LACRT, MATR3, RPL8, H1-2, ASS1, PCBP2, CS, CCT8, AIMP1, CKAP4, HNRNPK, WWC2, RARS1, FASN, HSP90AB1, ETFA, BLMH, PKM, EXOC4, SCGB1D2, CCDC88A, RPL15, CCT3, FUS, HNRNPH1, SLC2A1, SAR1A, RPL22, AHNAK2, SYCP1, RPN1, RPL10, ACADVL, ANXA1, PAICS, FLNC, NACA, RPS23, DSC1, ACLY, RPL27, PRND, RAI14, TPSG1, CDSN, CFL1, ALDOC, RIC8A, TGM2, PLEC, PABPN1, HNRNPC, RPL7, RBMX, CASP14, H3-3B, HNRNPL, NUDT21, HSPA6, VDAC1, SGSM2, EWSR1, HNRNPAB, SNX25, DARS1, HSPB1, UBAP2L, AZGP1, DDX3X, SSX1, PTBP1, NEK9, FABP5, LCN1, IPO7, RAB6B, LTF, SPRED1, ILF3, MSN, ACTB, RPL24, EIF3A, FUBP1, CCDC124, HNRNPD, RPL18, HMGB1, PRH1, HMGB3, PSMD11, HSPD1, PLS3, RPL26, BASP1, ART4, NONO, ANXA5, CCT2, ATP5F1A, DDX17, HBB, XRCC6, RACK1, HNRNPA0, LMNB1, DDX5, SFPQ, PHB2, ABCC4, PLIN3, LDHB, TPM3, AMY2B, PPIA, RPL13A, PDIA3, ALYREF, SRSF5, HNRNPR, LRRC47, PDCD11, HNRNPM, EXPH5
Column: 13046_2023_2916_MOESM1_ESM.xlsx-proteinGroups-Gene_name
Caption: through RNA pull-down assay to identify the proteins interacting with circATP9A in A549 and H**1**  Additional file 1

Genes (387): AFDN, RPL15, EEF2K, PC, SPRR2F, CFL1, PCCA, HNRNPM, PCBP2, AHSG, EIF3C, IPO9, HNRNPL, SERBP1, S100A7, LACRT, AIMP1, LTF, SERPINA12, RPL19, VDAC1, KRT5, RPSA, SLC25A6, CPSF6, MTHFD1, KRT10, TUBB4B, MARS1, RPS2, DSG1, TKT, ZNF514, RPS8, WWC2, SPTBN1, NEK9, RAB21, PIP, CROCC, PKM, RPS23, RPL26, HNRNPUL1, EEF1G, TAGLN2, PFKP, H1-10, FLG, TMEM95, EWSR1, CCT4, BASP1, JUP, FH, HADHA, IPO7, ATP5F1A, HNRNPD, PDCD11, ALDOA, HNRNPU, S100A8, KPRP, ZNF641, RPL7A, RAN, SRSF5, CCT2, UBB, SGSM2, DDOST, CCAR1, YWHAZ, QARS1, TUBA1B, ACLY, ACTN4, HNRNPH3, HNRNPA1, CTSD, MIPEP, ARHGDIA, SCFD1, CCT6A, PSMD11, ASS1, HSPA5, KRT18, G3BP1, SHMT2, MYH9, KRT14, PRB3, IQGAP1, LARS1, CCT3, ILF2, HNRNPA3, CAND1, PPIB, SDR16C5, CRYZ, FUBP1, ZG16B, PLS3, DDX1, NONO, CFAP74, HSP90AB1, AMY2B, CASP14, RPL27, NCOA2, WDR1, PGAM2, FABP5, HNRNPK, AHNAK, RPN1, MAP4, RPL35, PGD, VDAC2, P4HB, RPL18, RTCB, PLIN3, SSX1, SCGB1D2, RPL10, RPS3A, SNX25, RIC8A, EPRS1, SYNC, CAPRIN1, CCT8, XRCC6, CLIC1, CREBRF, FARSA, NARS1, H3-3B, TUBA1C, RPL13A, UBA1, RPL23A, TPM3, ME2, IARS1, PTBP1, PA2G4, RPL24, IGF2BP2, TPSG1, CCDC124, KIF14, RPL11, PLEC, GAPDH, RPL27A, RPL28, KRT9, KRT16, PAICS, LRRC47, ALYREF, FLG2, KMT5B, HNRNPAB, FASN, SRSF1, SUGP1, PATJ, NUDT21, DDX17, RPL7, HSPA8, CPAMD8, TSLIG3A, CKB, HNRNPR, TPI1, GPCPD1, ATP5F1C, CSTA, H1-2, VIM, H1-5, LDHB, RAI14, DBF4B, CYB5R1, RPL29, HNRNPA2B1, VCL, CRYBG1, RPL30, GJB4, EXPH5, SYCP1, CDSN, SBSN, AHNAK2, GSTP1, MAGEE1, SAR1A, ACTBL2, SLC22A11, GEMIN8, LMNB1, ADARB1, PRPF6, CHST5, EFEMP1, LYZ, ARG1, KRT31, PARP1, DSC1, NUCLEOLIN, ANXA1, RPL22, CEP290, FUS, RPS3, DSP, MSN, EEF2, SPRED1, RPL8, PRSS3, ANXA5, MTARC1, DHX9, MAP2K1, RPS4X, RPL4, G3BP2, RACK1, RPL12, FLNA, NACA, RPS5, HSP90AA1, HDLBP, NME1, ATP5PO, KRT17, PDIA6, EXOC4, RPL18A, EIF4A1, RPL31, ZACN, PRDX1, CCDC88A, TMEM33, KRT81, TUBB, PHB2, PRH1, PHB1, MYH14, HBB, RPL13, AIMP2, CKAP4, MATR3, HNRNPF, ABCC4, EIF3A, SRSF2, MYO5A, DMXL2, PRND, DARS1, KRT84, CALHM4, ELAVL1, HNRNPA0, CLTC, LCN1, SYT9, IQGAP3, TGM2, PABPN1, KRT80, PTPRU, ARFGEF2, TUFM, RPS9, ATP5F1B, HNRNPC, PDAP1, LDHA, UNC5B, MACC1, HRNR, EIF2S2, FLNC, KARS1, VPS28, RARS1, SPATS2L, DDX3X, KRT6A, ANXA2, AZGP1, MLH1, MCM3, ETFA, H4C1, SLC2A1, BLMH, HSPA6, SERPINB12, RPL10A, ACADVL, SND1, PCBP1, SERPINB3, UBAP2L, RSRC2, HSPA9, CA6, ACTG2, ALPP, SCARF2, HSPD1, NPM1, TCP1, DDX5, HNRNPH1, RBMX, ILF3, ACTB, STIP1, SRSF3, CS, ALB, RNF169, HSPA1A, ART4, KRT2, LMNA, H2BC15, EEF1E1, PGK1, HMGB1, HSP90B1, EZR, SLC25A5, SYNCRIP, PLCH1, RPL6, SNRPN, KHDRBS1, KRT36, ALDOC, HMGB3, STEEP1, PABPC1, RPL14, ABR, PDIA3, NEURL4, TIAM1, KRT85, CEACAM8, ENO1, SNX29, DMBT1, GOSR2, FYCO1, PAM16, KRT8, PPIA, DCD, CCDC158, KRT1, RAB6B, SFPQ, S100A9, HSPB1, PARK7
Column: 13046_2023_2916_MOESM1_ESM.xlsx-peptides-Gene_name
Caption: through RNA pull-down assay to identify the proteins interacting with circATP9A in A549 and H**1**  Additional file 1

Genes (7): EHMT1, TRIM37, GAPDH, ECT2, E2F3, SPIN1, NUCKS1
Column: 13046_2023_2916_MOESM11_ESM.docx-0-Primers
Caption: GAPDH functioning as the internal standard. RNA relative expression levels were computed via the **2**  Additional file 11: Table S2. Primes used in qRT-PCR and PCR analysis in this study

Paper: PMC10696866
